Paper: PMC8042017
Gene lists read by software from the paper's tables and supplementary files (Rummagene). Names were converted to human gene symbols, whatever the organism studied; row order is not kept.

Column: 41698_2021_166_MOESM3_ESM.xlsx-Supplementary_Table_2-Unnamed_1
Caption: lung tumoroid generation rates (%) for long-term culture is a controversial issue. Notably, in 20**1**  Supplementary Table 1-5
Genes (554): ABL1, ABRAXAS1, ACTN4, ACVR1, ACVR1B, AGO2, AKT1, AKT2, AKT3, ALK, ALOX12B, AMER1, ANKRD11, APC, AR, ARAF, ARFRP1, ARID1A, ARID1B, ARID2, ARID5B, ASXL1, ASXL2, ATM, ATR, ATRX, AURKA, AURKB, AURKC, AXIN1, AXIN2, AXL, B2M, BABAM1, BAP1, BARD1, BBC3, BCL10, BCL2, BCL2L1, BCL2L11, BCL2L2, BCL6, BCOR, BCORL1, BCR, BIRC3, BLM, BMPR1A, BRAF, BRCA1, BRCA2, BRD4, BRIP1, BTG1, BTG2, BTK, CALR, CARD11, CARM1, CASP8, CBFB, CBL, CBLB, CBLC, CCND1, CCND2, CCND3, CCNE1, CCNQ, CD22, CD274, CD276, CD70, CD79A, CD79B, CDC42, CDC73, CDH1, CDK12, CDK4, CDK6, CDK8, CDKN1A, CDKN1B, CDKN2A, CDKN2B, CDKN2C, CEBPA, CENPA, CHEK1, CHEK2, CIC, COP1, CREBBP, CRKL, CRLF2, CSDE1, CSF1R, CSF3R, CTCF, CTLA4, CTNNA1, CTNNB1, CUL3, CUL4A, CUX1, CXCR4, CYLD, CYP17A1, CYSLTR2, DAXX, DCUN1D1, DDR1, DDR2, DICER1, DIS3, DNAJB1, DNM2, DNMT1, DNMT3A, DNMT3B, DOT1L, DROSHA, DUSP4, E2F3, EED, EGFL7, EGFR, EGLN1, EIF1AX, EIF4A2, EIF4E, ELF3, ELOC, EMSY, ENO1, EP300, EPAS1, EPCAM, EPHA3, EPHA5, EPHA7, EPHB1, EPHB4, ERBB2, ERBB3, ERBB4, ERCC2, ERCC3, ERCC4, ERCC5, ERF, ERG, ERRFI1, ESR1, ETV1, ETV6, EXO1, EZH1, EZH2, FANCA, FANCC, FANCD2, FANCE, FANCF, FANCG, FANCL, FAS, FAT1, FBXW7, FGF10, FGF12, FGF14, FGF19, FGF23, FGF3, FGF4, FGF6, FGFR1, FGFR2, FGFR3, FGFR4, FH, FLCN, FLT1, FLT3, FLT4, FOXA1, FOXL2, FOXO1, FOXP1, FUBP1, FYN, GABRA6, GALNT12, GATA1, GATA2, GATA3, GATA4, GATA6, GEN1, GID4, GLI1, GNA11, GNA13, GNAQ, GNAS, GPS2, GREM1, GRIN2A, GRM3, GSK3B, H1-2, H2BC5, H3-3A, H3-3B, H3-4, H3-5, H3C1, H3C10, H3C11, H3C12, H3C13, H3C14, H3C2, H3C3, H3C4, H3C6, H3C7, H3C8, HDAC1, HGF, HLA-A, HLA-B, HNF1A, HOXB13, HRAS, HSD3B1, HSP90AA1, ICOSLG, ID3, IDH1, IDH2, IFNGR1, IGF1, IGF1R, IGF2, IKBKE, IKZF1, IKZF3, IL10, IL7R, INHA, INHBA, INPP4A, INPP4B, INPPL1, INSR, IRF2, IRF4, IRS1, IRS2, JAK1, JAK2, JAK3, JUN, KAT6A, KDM5A, KDM5C, KDM6A, KDR, KEAP1, KEL, KIT, KLF4, KLHL6, KMT2A, KMT2B, KMT2C, KMT2D, KMT5A, KNSTRN, KRAS, LATS1, LATS2, LMO1, LRP1B, LTK, LYN, MAF, MAGOH, MALT1, MAP2K1, MAP2K2, MAP2K4, MAP3K1, MAP3K13, MAP3K14, MAP3K4, MAPK1, MAPK3, MAPKAP1, MAX, MCL1, MDC1, MDM2, MDM4, MED12, MEF2B, MEN1, MERTK, MET, MGA, MITF, MKNK1, MLH1, MPL, MRE11, MSH2, MSH3, MSH6, MSI1, MSI2, MST1, MST1R, MTAP, MTOR, MUTYH, MYC, MYCN, MYD88, MYOD1, NBN, NCOA3, NCOR1, NEGR1, NF1, NF2, NFE2L2, NFKBIA, NKX2-1, NKX3-1, NOTCH1, NOTCH2, NOTCH3, NOTCH4, NPM1, NRAS, NRG1, NSD1, NSD2, NSD3, NT5C2, NTHL1, NTRK1, NTRK2, NTRK3, NUF2, NUP93, P2RY8, PAK1, PAK3, PAK5, PALB2, PARP1, PARP2, PARP3, PAX5, PBRM1, PDCD1, PDCD1LG2, PDGFRA, PDGFRB, PDK1, PDPK1, PGR, PHOX2B, PIK3C2B, PIK3C2G, PIK3C3, PIK3CA, PIK3CB, PIK3CD, PIK3CG, PIK3R1, PIK3R2, PIK3R3, PIM1, PLCG1, PLCG2, PLK2, PMAIP1, PMS1, PMS2, PNRC1, POLD1, POLE, PPARG, PPM1D, PPP2R1A, PPP2R2A, PPP4R2, PPP6C, PRDM1, PRDM14, PREX2, PRKAR1A, PRKCI, PRKD1, PRKDC, PRKN, PRSS1, PTCH1, PTEN, PTP4A1, PTPN11, PTPRD, PTPRG, PTPRO, PTPRS, PTPRT, QKI, RAB35, RAC1, RAC2, RAD21, RAD50, RAD51, RAD51B, RAD51C, RAD51D, RAD52, RAD54L, RAF1, RARA, RASA1, RB1, RBM10, RECQL, RECQL4, REL, RET, RHEB, RHOA, RICTOR, RIT1, RNF43, ROS1, RPS6KA4, RPS6KB2, RPTOR, RRAGC, RRAS, RRAS2, RTEL1, RUNX1, RXRA, RYBP, SDHA, SDHAF2, SDHB, SDHC, SDHD, SESN1, SESN2, SESN3, SETBP1, SETD2, SF3B1, SGK1, SH2B3, SH2D1A, SHOC2, SHQ1, SLX4, SMAD2, SMAD3, SMAD4, SMARCA4, SMARCB1, SMARCD1, SMC1A, SMC3, SMO, SMYD3, SNCAIP, SOCS1, SOS1, SOX17, SOX2, SOX9, SPEN, SPOP, SPRED1, SRC, SRSF2, STAG2, STAT3, STAT5A, STAT5B, STK11, STK40, SUFU, SUZ12, SYK, TAL1, TAP1, TAP2, TBX3, TCF3, TCF7L2, TEK, TENT5C, TERT, TET1, TET2, TGFBR1, TGFBR2, TIPARP, TMEM127, TMPRSS2, TNFAIP3, TNFRSF14, TOP1, TP53, TP53BP1, TP63, TRAF2, TRAF3, TRAF7, TSC1, TSC2, TSHR, TYRO3, U2AF1, U2AF2, UPF1, VEGFA, VHL, VTCN1, WHR1, WT1, WWTR1, XIAP, XPO1, XRCC2, XRCC3, YAP1, YES1, ZFHX3, ZNF217, ZNF703, ZRSR2

Column: 41698_2021_166_MOESM3_ESM.xlsx-Supplementary_Table_2-Unnamed_3
Caption: lung tumoroid generation rates (%) for long-term culture is a controversial issue. Notably, in 20**1**  Supplementary Table 1-5
Genes (555): ABL1, ABRAXAS1, ACTN4, ACVR1, ACVR1B, AGO2, AKT1, AKT2, AKT3, ALK, ALOX12B, AMER1, ANKRD11, APC, AR, ARAF, ARFRP1, ARID1A, ARID1B, ARID2, ARID5B, ASXL1, ASXL2, ATM, ATR, ATRX, AURKA, AURKB, AURKC, AXIN1, AXIN2, AXL, B2M, BABAM1, BAP1, BARD1, BBC3, BCL10, BCL2, BCL2L1, BCL2L11, BCL2L2, BCL6, BCOR, BCORL1, BCR, BIRC3, BLM, BMPR1A, BRAF, BRCA1, BRCA2, BRD4, BRIP1, BTG1, BTG2, BTK, CALR, CARD11, CARM1, CASP8, CBFB, CBL, CBLB, CBLC, CCND1, CCND2, CCND3, CCNE1, CCNQ, CD22, CD274, CD276, CD70, CD79A, CD79B, CDC42, CDC73, CDH1, CDK12, CDK4, CDK6, CDK8, CDKN1A, CDKN1B, CDKN2A, CDKN2B, CDKN2C, CEBPA, CENPA, CHEK1, CHEK2, CIC, COP1, CREBBP, CRKL, CRLF2, CSDE1, CSF1R, CSF3R, CTCF, CTLA4, CTNNA1, CTNNB1, CUL3, CUL4A, CUX1, CXCR4, CYLD, CYP17A1, CYSLTR2, DAXX, DCUN1D1, DDR1, DDR2, DICER1, DIS3, DNAJB1, DNM2, DNMT1, DNMT3A, DNMT3B, DOT1L, DROSHA, DUSP4, E2F3, EED, EGFL7, EGFR, EGLN1, EIF1AX, EIF4A2, EIF4E, ELF3, ELOC, EMSY, ENO1, EP300, EPAS1, EPCAM, EPHA3, EPHA5, EPHA7, EPHB1, EPHB4, ERBB2, ERBB3, ERBB4, ERCC2, ERCC3, ERCC4, ERCC5, ERF, ERG, ERRFI1, ESR1, ETV1, ETV6, EXO1, EZH1, EZH2, FANCA, FANCC, FANCD2, FANCE, FANCF, FANCG, FANCL, FAS, FAT1, FBXW7, FGF10, FGF12, FGF14, FGF19, FGF23, FGF3, FGF4, FGF6, FGFR1, FGFR2, FGFR3, FGFR4, FH, FLCN, FLT1, FLT3, FLT4, FOXA1, FOXL2, FOXO1, FOXP1, FUBP1, FYN, GABRA6, GALNT12, GATA1, GATA2, GATA3, GATA4, GATA6, GEN1, GID4, GLI1, GNA11, GNA13, GNAQ, GNAS, GPS2, GREM1, GRIN2A, GRM3, GSK3B, H1-2, H2BC5, H3-3A, H3-3B, H3-4, H3-5, H3C1, H3C10, H3C11, H3C12, H3C13, H3C14, H3C2, H3C3, H3C4, H3C6, H3C7, H3C8, HDAC1, HGF, HLA-A, HLA-B, HNF1A, HOXB13, HRAS, HSD3B1, HSP90AA1, ICOSLG, ID3, IDH1, IDH2, IFNGR1, IGF1, IGF1R, IGF2, IKBKE, IKZF1, IKZF3, IL10, IL7R, INHA, INHBA, INPP4A, INPP4B, INPPL1, INSR, IRF2, IRF4, IRS1, IRS2, JAK1, JAK2, JAK3, JUN, KAT6A, KDM5A, KDM5C, KDM6A, KDR, KEAP1, KEL, KIT, KLF4, KLHL6, KMT2A, KMT2B, KMT2C, KMT2D, KMT5A, KNSTRN, KRAS, LATS1, LATS2, LMO1, LRP1B, LTK, LYN, MAF, MAGOH, MALT1, MAP2K1, MAP2K2, MAP2K4, MAP3K1, MAP3K13, MAP3K14, MAP3K4, MAPK1, MAPK3, MAPKAP1, MAX, MCL1, MDC1, MDM2, MDM4, MED12, MEF2B, MEN1, MERTK, MET, MGA, MITF, MKNK1, MLH1, MPL, MRE11, MSH2, MSH3, MSH6, MSI1, MSI2, MST1, MST1R, MTAP, MTOR, MUTYH, MYC, MYCL, MYCN, MYD88, MYOD1, NBN, NCOA3, NCOR1, NEGR1, NF1, NF2, NFE2L2, NFKBIA, NKX2-1, NKX3-1, NOTCH1, NOTCH2, NOTCH3, NOTCH4, NPM1, NRAS, NRG1, NSD1, NSD2, NSD3, NT5C2, NTHL1, NTRK1, NTRK2, NTRK3, NUF2, NUP93, P2RY8, PAK1, PAK3, PAK5, PALB2, PARP1, PARP2, PARP3, PAX5, PBRM1, PDCD1, PDCD1LG2, PDGFRA, PDGFRB, PDK1, PDPK1, PGR, PHOX2B, PIK3C2B, PIK3C2G, PIK3C3, PIK3CA, PIK3CB, PIK3CD, PIK3CG, PIK3R1, PIK3R2, PIK3R3, PIM1, PLCG1, PLCG2, PLK2, PMAIP1, PMS1, PMS2, PNRC1, POLD1, POLE, PPARG, PPM1D, PPP2R1A, PPP2R2A, PPP4R2, PPP6C, PRDM1, PRDM14, PREX2, PRKAR1A, PRKCI, PRKD1, PRKDC, PRKN, PRSS1, PTCH1, PTEN, PTP4A1, PTPN11, PTPRD, PTPRG, PTPRO, PTPRS, PTPRT, QKI, RAB35, RAC1, RAC2, RAD21, RAD50, RAD51, RAD51B, RAD51C, RAD51D, RAD52, RAD54L, RAF1, RARA, RASA1, RB1, RBM10, RECQL, RECQL4, REL, RET, RHEB, RHOA, RICTOR, RIT1, RNF43, ROS1, RPS6KA4, RPS6KB2, RPTOR, RRAGC, RRAS, RRAS2, RTEL1, RUNX1, RXRA, RYBP, SDHA, SDHAF2, SDHB, SDHC, SDHD, SESN1, SESN2, SESN3, SETBP1, SETD2, SF3B1, SGK1, SH2B3, SH2D1A, SHOC2, SHQ1, SLX4, SMAD2, SMAD3, SMAD4, SMARCA4, SMARCB1, SMARCD1, SMC1A, SMC3, SMO, SMYD3, SNCAIP, SOCS1, SOS1, SOX17, SOX2, SOX9, SPEN, SPOP, SPRED1, SRC, SRSF2, STAG2, STAT3, STAT5A, STAT5B, STK11, STK40, SUFU, SUZ12, SYK, TAL1, TAP1, TAP2, TBX3, TCF3, TCF7L2, TEK, TENT5C, TERT, TET1, TET2, TGFBR1, TGFBR2, TIPARP, TMEM127, TMPRSS2, TNFAIP3, TNFRSF14, TOP1, TP53, TP53BP1, TP63, TRAF2, TRAF3, TRAF7, TSC1, TSC2, TSHR, TYRO3, U2AF1, U2AF2, UPF1, VEGFA, VHL, VTCN1, WHR1, WT1, WWTR1, XIAP, XPO1, XRCC2, XRCC3, YAP1, YES1, ZFHX3, ZNF217, ZNF703, ZRSR2
